Paper: PMC8553156
Source: Rummagene, which extracts columns of genes from supplementary tables. Genes are given as human symbols even where the study used another organism, and not in the table's order.

Column: pone.0259109.s008.xlsx-FDR_0_05_fold_change_2-Name
Caption: incited changes in the expression of 1489 genes in the host cells (Fig 7B, **S6 File**)  Host gene expression in uninfected and S. neurona- infected BT cells.RNA was isolated from control and S. neurona-infected BT cells and PATSeq libraries constructed and sequenced. PATSeq reads were used to assess host gene expression.(XLSX)  Click here for additional data file
Genes (1389): PLEKHF1 NDUFB2 GPD2 SLC4A2 PCDH9 TSC22D3 SMYD2 PAX7 SLC9D1 ITGB6 NEDD4 EGFLAM SERPINI1 ATP1A1 LPL ID2 HNRNPH3 TGFB2 LARGE1 SCRN2 GFRA1 PFN2 PRKCH CLINT1 ERG SLC25A22 ASPN VAV3 ZNF408 NUDT22 FYN XPO6 UNC5B ANKRD44 EREG ACKR3 RUNX1T1 PHYKPL RORB MEF2C RPL11 NT5E MAP2 ARMH4 LUZP1 KATNAL1 ABLIM1 GPC1 TCEA2 GNA14 SMG9 ZNF862 ITPRIP LOX PARM1 SCFD2 PLA2G4A FITM2 DKK2 BUB1B THSD1 ZCCHC8 ASXL1 CRYBG1 CST6 ALDH4A1 TNFAIP6 RNASEH2B MGP ADAMTS1 ELOC BSCL2 LEF1 ETS2 COL5A1 TAMALIN MYC PLEKHO2 KIF4A TDG CATSPERD LDHA EPB41L1 CASP8 FMOD LMOD1 KMT2A FMNL3 LGR4 MINAR1 MMP17 FAM229B RPS6KA2 BIRC2 TTR MET MRGPRF TRIM24 MAN1A1 ASS1 MPND BNIP3L EYA1 DOCK4 GRAMD1A ITGA6 PCDHGA3 WDR33 SKIL TMEFF2 TAX1BP3 PDZD11 PTPRU ATP5MG HSF1 RNF13 GRIN2B WDR81 ARHGEF40 HEXA ETV5 YWHAG DUSP6 ADGRL3 LPIN1 ANAPC15 PRRX2 CNPY3 SPTAN1 PKNOX2 RAB15 TMEM260 YIPF3 YBX3 PAWR STEAP4 MEOX2 ANTXR1 WWTR1 TNFRSF12A MYL9 ZMYM2 PRPF38B CXXC5 KCNK6 PALM ATF4 SOX6 SLC71A1 SPECC1 MARCHF11 DGKB TLE4 SOCS5 NOL6 ADGRL1 TBC1D8 SNCAIP CNOT9 RSRC2 MIX23 TRAF5 FOXK2 ROMO1 ARPP19 KALRN CCDC80 HS1BP3 ABTB3 MRPL53 MAGED1 FBH1 NDUFB7 PDGFC RAD51B PAXX CAMK1D GPX1 PEX16 FADS1 GXYLT2 KHDRBS2 DCTD ESRRG CCN3 GALK2 CRELD2 ST3GAL5 HMGB1 GLUL NECTIN3 MTSS1 DOK5 DDR1 CTPS1 SIPA1L2 RBPJ INHBA RIPOR1 BTBD6 LURAP1L JCAD FTL CGNL1 PHACTR4 TRPS1 ZYX CNN2 ARID5A PPARGC1A SVEP1 PTGS2 TRAM2 APBB2 GMDS MSMO1 MBD2 HS6ST3 CST3 MMUT GRSF1 CCN5 HMGCR MB21D2 PCNX2 SDHAF3 NDUFA10 FABP3 ANP32E PHLDB1 NCALD PLPP3 GLTP EXTL3 VAT1L ANLN ACTA2 OSGIN1 SLC6A17 TTC28 BRD4 MPZL3 FRMD5 GPC6 ATXN1 ZNF385B ALDOC TMEM132B C5AR2 SHC3 LTBP4 SIAE ZNF395 CCN4 IGFBP4 LRRN3 HSD17B12 STAC EPHA2 MYH10 ADCY2 LTB4R CNTNAP4 ARHGAP20 BMPR1B TRIP6 BAMBI SMAD6 TIPARP UBB UQCRB NDRG1 MAML2 INPP1 PTPRS KIF15 CDH26 CKAP2 SDCBP ASB3 CBS TFPI2 AIG1 NUF2 PCK2 ANKRD11 SYT4 MAFF GALNT18 MANF CREB3L1 SH3BP4 ARAF BCAT2 HS6ST1 BMP4 LIMA1 HR CTNNA2 SND1 MBTPS1 MYO9A FAM50A ACSL5 H2AC6 KNL1 PCDH17 FAM216B FANCD2 POLR2L TXNIP LFNG LRFN5 IRF2BP2 TACR3 ADM GLDC RGS6 EPHA3 FERMT2 ARMH3 PRPF6 PSPH MCL1 GSTM3 FAM174B PROCR KRTCAP2 RAPH1 VPS36 SIRAL2 IL33R SEMA5A BAALC EGFR NFATC1 IQGAP2 CCND3 SLC29A1 IPO4 RSPO2 VEGFA ZNF652 ENPP2 TMEM108 XPNPEP2 FBN2 SNAPIN TLE1 ITGA1 S1PR1 TRPA1 MRTFA PELI2 KIF13A CCN2 EIF2B2 NEXN COL8A1 ATAD3A GRM8 N4BP2L2 BGN EVA1C FRMD4A MTX2 SORD YLPM1 COMMD10 NDUFA3 PAX6 TMEM190 VKORC1 DLGAP1 LIN54 EPB41 SLC7A6 DAXX DENND2B DPYD SCN3A ANO6 LY6G6C DNAJB4 RAP2B ROR2 MYH9 RPS6KA3 ACSS2 S100A2 MAPKAP1 ARL14EP BCOR SH3BGRL2 SLC6A15 MGST2 ACLY MAPK4 TXNDC5 GRIA4 GDNF STXBP6 PRKCA MOSPD2 GGCX IGFBP3 RASGEF1B KANK1 GCNT4 PRPF40A CDKN1C MEGF11 TIMP2 SLC22A15 SIRAL1 TPM2 SUCLG2 FRMD8 MMP16 ADAM12 ARL6IP5 PTPRK ERRFI1 VIT GYS1 C1S HSD17B11 STK32B KLF5 MON1A RNASEH2A SLC16A3 UPF2 ELN RAD18 GRP SLC40A1 LYST TMEM14C PTK7 C1QTNF5 PDGFD SNRPG DIRAS2 TENM1 ARL4D OPTN CPNE8 MID1IP1 RFX7 RASSF1 PLIN2 CCDC50 CHAC1 SESTD1 NSG2 CDK9 HCN1 LEPROT ELOVL6 MCOLN3 FHOD1 SLIT2 LCAT SELENOS CRISPLD2 ZDHHC4 ZSWIM7 TXNRD1 SYNPR ITPKC SPACA6 GOPC ACOT7 TFAP2B CASP4 MYO6 MARCKS ADAMTS6 RASAL2 TRIOBP PKP4 MYO1D MAP3K5 SV2C DOCK3 PPP1R3C LANCL3 TRIM47 ALDH18A1 ANXA4 CALCOCO1 BCHE ERF IMMP2L EBP RB1CC1 ALDOA DNPEP ZMYM4 KCNT2 DKK3 CXCL12 CHRDL1 CDCA2 HMGXB4 RER1 UTRN FAM89B TMEM203 PHLDA1 PIK3C2B ID1 SLC26A7 PGPEP1 P4HA1 COL5A2 BSDC1 RCAN1 ADK COMMD3 SYBU ZBTB38 ISYNA1 CIBAR1 SLC7A5 RLF PNP RET CCDC136 IRAG1 PTGER3 UPP1 DACH1 SERPINE2 SAT1 TENT5B FAT1 SFXN2 DLX5 CCDC66 DPY19L4 HSPA1A BPIFB1 CADM1 C1QL3 MGMT SPEG AP5Z1 HYPK WDR97 MCTP2 DPYSL2 SHROOM3 PRKG1 ZDHHC14 MGST1 HERPUD1 HECTD2 FIBIN FSTL3 PDLIM5 GAPVD1 CRTAP ERGIC2 SNAP91 WDR45B S100A8 IL1RAP NMT2 RBKS ARHGAP1 CHMP4A ZNF329 SEMA3A ERBB4 CREB5 RETREG1 C1QTNF7 DIAPH3 ADCYAP1 ATG7 SHLD2 CSRNP1 PPP3CC CFAP299 SLIT3 TPM1 NRIP3 ENO3 CAB39L COX7B DOK6 GFRA2 OSR2 EXOC7 FDFT1 DHCR24 IGFBP2 ATP1B1 LARP6 GIPC1 IL11RA CHCHD10 NTRK2 HEG1 SEC61G JADE2 THRB AHNAK TRIB1 ADGRL2 MCOLN1 CDC42EP3 RDH11 TCF4 TRIM3 ESF1 TMCC1 ITGA2 ST6GALNAC6 ALDH3A2 PHAX ZMAT3 NIM1K KIAA1549 PARK7 PTGS1 ZNF292 CDH2 LCLAT1 FRMD3 ADAMTS12 SCUBE3 NR4A1 MPHOSPH10 GJA1 CAV1 PPP1R15A STYK1 SPP1 LDLR ERCC6L2 CUBN POLR2K DKKL1 SHPK PALM3 ART4 ZBTB7C MED4 NEDD9 ANXA5 RHOC ACKR4 ALCAM TMEM178A CRIM1 CHN2 RELN MED6 SASH1 PGRMC2 NR2F2 CAVIN2 CLYBL BCL2L11 TARS1 NT5C2 KANSL2 WDR44 KIF16B ARHGAP29 HSF2BP TMEM100 PDE10A MVD MYO1C CIB2 ALDH7A1 BARX2 IGFBP5 DDX21 SIRPA TSEN2 ANKRD37 RASGRP1 NKAIN1 MTOR IGFBP7 GRIP1 RPS15 TSPAN5 MRPL48 TRIM2 CFAP251 APOD DBI GAPDH PSMB7 TANC1 POFUT2 SC5D STRA6 FNBP1 ZBTB5 CD14 RCSD1 ERC2 TNFAIP8 ALX1 NDUFS8 PVALB FGF2 SCN1A PRDX2 SYN1 LRRN4CL ITPR1 DRD1 POLR2A ENPP1 MKI67 HPS1 GCFC2 CLDN1 FBLN1 SPRY4 SCHIP1 LIN52 CMYA5 LPIN2 PLOD2 SHISA2 PTHLH SULT2B1 AJAP1 MRAS LGALS3BP PCSK5 SLC38A2 FBXO32 DCTN5 HYAL2 CTDSP2 RSPO3 NOVA1 CIT RTN4 UQCR11 SCMH1 DHCR7 TMEM11 COX7A2 MTCL1 ATRAID NPAS3 C3 HTR2A BEND7 IWS1 ABHD16A RARB TECR SETD7 NR4A2 FEZ1 NPDC1 CNN1 HS3ST2 POSTN TP53INP1 NID1 MKX GNAI1 CLTB RPS17 NXN CHST12 SUPT3H LMO7 STK40 SMIM3 SOCS2 PTK2B DENND5A CALCRL SMTN ATP9B CCDC59 CLHC1 KNOP1 FAM217B DPM3 P3H2 AQP1 FBLIM1 VGLL3 LYPD1 PDE5A NGF IGF2 FRMD6 PRR16 TPI1 LGR5 UBALD1 CXCL14 CFAP54 ZCCHC17 PEBP4 USP13 TTF2 HMGA1 BOD1L1 PRAF2 MCM3 SEMA6A CSF1 GABARAPL1 CXADR TEAD2 ADAM8 EIF2S2 EPC1 BCL2 TBL2 RFFL ENG ITPR2 ITGB1 PTPRJ MGLL KIF5C KIT DHRS9 TSC1 BLMH ACTG2 TBC1D5 THYN1 ADAMTS15 BAHD1 FILIP1L CDH10 FAM20C PTMS WDR91 HMOX2 NAP1L5 SLC6A2 LARP4B SEMA3C FABP5 ACAT2 PDK4 CD248 SLC4A7 TDRD7 LMO3 SLC20A1 TLN2 PLXNA2 HNRNPR CHKB CCAR1 FOXP1 MED21 ZNF608 DRG1 NSDHL ATG10 UTP25 TUSC3 RNF144B LOXL1 FBN1 MLLT3 IDI1 ZNF512 FBLN2 SESN3 OLR1 BTG3 SCD SEMA3E PCCA SMURF2 SGK1 GALM COL1A1 IFT122 USP20 DDIT3 CD2BP2 KDM4A ABCC3 ACSL4 PLBD1 SDCBP2 FAM110A SLC2A1 DENND1B HTRA1 CCDC102B S100B FARSB PLCD1 EEA1 NIBAN2 PRDX1 SCCPDH SLMAP MT2A ZRANB3 RGS4 PKLR MOCS1 BACH2 SYTL2 RHOBTB3 PRSS12 LMNB2 COPZ2 MAST4 SHROOM4 EFR3A ALKBH3 FGF9 NFIA IL18 PMEPA1 KIF26B SLC39A11 MME DCAF13 PPP2R2B TWF2 PNPO EPHB3 METTL8 PRDM12 ENDOD1 COX20 FAM114A1 SYNE1 MRPL20 FLNB FBLN5 SHOX2 CARHSP1 PCDH7 LRRFIP1 MAFG MEIS3 TRERF1 CYTH3 DDAH2 WDR19 GPC5 CIB1 MCCC1 SLC38A1 ADGRG6 KDM7A ENAH UNC13C SREBF1 MMP12 IFI27L2 AFAP1L1 GPAA1 CEP55 RERG TMTC2 ZNF536 DLX3 CCDC85C GLIS1 SLC4A4 CCL20 MSRB3 MYLK FABP4 PTPRD CLCF1 KDM3A LRP12 OLA1 HIPK4 MEDAG STC1 COPS9 TRMT10A KIF20B PDE3A LSAMP RBBP7 NDC80 PALMD SPARC ESYT3 CENPF CYP51A1 GLOD4 TCAF1 NTAN1 SERTAD2 PIEZO1 SERBP1 ITM2B MICU1 UHRF1 PACRG KCNB2 CYBA UCHL3 HIVEP1 ENC1 CCDC32 DCAF5 DHRS7 BNC2 HYAL1 ABHD14A PAFAH1B2 GNG2 COL1A2 TTC8 PLS1 NUDT5 S100A3 EDIL3 DHX16 GAS7 TEX2 ZFAND5 ACAN PLCB4 EPB41L3 CLIC5 NLGN1 FGF5 ERLIN2 GRAMD2B MAF1 RPL6 MAML3 BCAP31 PRRG4 NFIB CYP26B1 WFDC3 FDPS LUZP2 EGLN1 CIRBP CEMIP2 NUAK1 PDE7B BLOC1S1 GLIPR1 CD59 TIMP3 STOM PIGU ABHD3 GLRX EFNB2 TGFB1I1 PAK1 TNC AK4 SNX12 AURKAIP1 CACNB4 NIBAN1 SCN9A TXNL4A HBP1 ITGA10 SLC25A16 TWIST1 GNAT1 WWC1 AMPD2 ST3GAL6 EFNA5 CHL1 SGPP2 HAPLN1 CREBZF ANO1 IVNS1ABP ERGIC1 P4HA3 TRIM37 RAP1GAP2 SLC16A2 NTNG1 CA5B SFXN1 HAS2 BABAM2 OSTN COL13A1 PKIB KDM6B AK1 IL34 WARS1 RNASE4 ZFPM2 PGP PAM CEP57L1 WDPCP HIP1 TMEM150C CRACD F2R TMEM183A NOTCH2 DGUOK TGFB1 COX6B1 CA4 TRAFD1 NFIX NPTN TFPI INPP4B TIPE3 NEK11 EPHA5 TUBA1C NFKBIL1 INSIG1 GAB2 PPM1H ATP13A1 DST DECR2 CCNT2 UQCR10 FSTL1 MMD ITGB8 CDC25B KCTD8 RNF135 CCDC3 JAM3 LHFPL6 RAI14 CDK17 MOB1B H2AC20 LRPAP1 FLRT3 CBX4 LRRC8A DPP4 STMN1 BMPER FAT3 SNTA1 MRPS7 SPRED2 CLIC1 IER3 DSE SCARB2 SLC1A4 DDT PTPN11 RASGRF1 VCL YPEL2 ITPRID2 SPDYA RAVER2 SFRP1 PLOD1 PXDN CCDC120 BTBD3 FADS2 SRGAP1 WDFY1 DAB2 LRIG3 PTN CHD7 PCOLCE SERPINE1 MYZAP HSPB6 TACC2 PDE1A NALF1 CHIC2 TOMM22 TNFSF11 SLC2A3 GRB10 PPP1R16B PVR ATP13A3 DLG3 ADAMTS2 PHC2 ACSL3 FERMT1 SFI1 LHFPL3 SNX9 RHOBTB1 COL3A1 UFSP2 ATP7A TFAP2C PRDM5 ZNF24 NR4A3 LRRTM3 TMEM232 SCARA5 INPP4A ASPM COLEC12 HTR4 VPS35L FNDC3A LTBP3 NR2F1 LY6G6D CLU NFU1 LPP MAP4K4 HES1 TMEM163 RPGRIP1L EGLN3 MIS18BP1 NME7 GNG11 PPP4C ST6GALNAC4 STXBP5 PRKAA2 RDX COL27A1 PDE3B NOM1 RESP18 SUMF1 JAG1 COPG2 AVEN LCP1 NGEF DCLK1 ADAMTSL1 S100A4 KCNMB1 PREX1 LLGL1 NUMA1 FNDC3B SHC4 NQO1 SEPTIN11 THBS4 WEE1 PRR5L AGPAT4 GABRB1 NPNT PIM3 EHD2 GRIK1 COX6A1 VANGL1 SQLE CDR2L MARCHF3 REL CSMD2 MEIS2 MSN ANKH SYN3 NDUFAF1 RMND5B TPX2 RBCK1 TMEM242 ZNF385D PABPN1 GPRC5C ST8SIA4 BTG1 STIM1 THBS2 NUSAP1 HK1 CCL2 AFF2 RGS2 RBBP6 SLC25A30 RNF187 CAPG SUCLG1 TNFRSF19 CCND1 MRPS6 PDE1C ANTXR2 TTLL7 PRSS23 SEC22B STON2 FAM107B SEC24D ZFTRAF1 PLPPR1 EPB41L2 ECE1 DDAH1 SEMA6D KIF21A FKBP1B CDH18 BANP CD24 HEY2 EPHB2 CNKSR3 CYTH1 ENO1 ZSWIM8 RABEP2 DAAM2 BHLHE40 KCTD15 ZNF654 CCN1 SUFU MPHOSPH8 PIGT SAMM50 FASTKD2 IER2 LRP2 N4BP2L1 PHF21B MVP SORCS1 PPM1E ALDH1A2 MICAL2 KLHL24 EHBP1 NXPH2 TRIM9 RGS20 LRRC8D USF2 CCNI UBE2C BMP2 DDX5 IDE PSAP EMP1 PCYT1A HS6ST2 MXI1 GALC EOMES ARIH2 RCAN2 KXD1 HGF ANK3 TTYH2

Column: pone.0259109.s008.xlsx-FDR_0_05-Name
Genes (1498): NOM1 MMP12 IER3 TCERG1 TTF2 DLGAP1 KDM7A DUSP6 SLC25A16 RPL7L1 GFRA2 FASTKD2 ARHGAP22 MAP3K5 SLC25A24 LCLAT1 PAFAH1B2 ACKR4 MICU1 TIMP2 RGS4 SPECC1 SMYD2 ENO1 MPHOSPH10 SREBF1 YPEL2 LCP1 ECE1 TMEFF2 HNRNPH3 TGFB1 SLC4A7 LARP6 RSPO3 GAPDH CATSPERD TUBA1C TNFSF11 TEX2 FYN NR4A1 ERG CLTB NGF P4HA1 PRKCH DAAM2 ANXA4 RNF187 WDR19 TPI1 ARHGEF2 SCD PXDN IL18 GPC6 LHFPL6 SEMA6D PTK7 ADAMTSL1 CD14 SCMH1 SEMA6A SULT1A1 SESTD1 MTCL1 CCN2 DOCK3 GNG2 FMOD PPP1R15A ARHGAP20 SORD STYK1 EIF2S2 ERF MGP MOCS1 DKK3 PEA15 BIRC2 BMP2 EXOC7 BTG3 NTAN1 SHROOM3 KCNK6 GLOD4 CD24 TMEM260 ATG10 SLC4A4 PPDPF ANKRD37 PCDH7 GNAT1 DPM3 EPB41 CCDC136 DRG1 MYO1B MYO9A FDFT1 STK39 MSMO1 WARS1 LOXL1 RFFL MAML3 GPC1 MPND TP53INP1 MGST1 TARS1 HNRNPR EIF3A TPM1 GAB2 MVP CXCL12 CCDC32 CCDC59 SYNPR NDUFB7 SLC38A1 COL1A1 NDUFAF1 FTL MRAS RAI14 ARHGAP1 SEMA3C DLX3 MXI1 ANXA5 NEDD9 DPYD CRTAP C1QTNF5 SLC1A4 PSMC2 ZNF654 DCAF13 CALR JAM3 ABHD14A CD59 MET MRPL48 TTYH2 NFKBIL1 SUPT3H TMEM163 SLC6A17 CBX4 ZSWIM7 EHBP1 RGS2 C5AR2 CHCHD10 DHCR7 TENM1 NDC80 TMTC2 LY6G6D SPAG7 TRPA1 DENND1B CREB5 RPS17 STON2 RBBP7 BPIFB1 RNASEH2B BCHE FABP5 PREX1 NUDT5 RAPH1 UQCRB LRIG3 UTP25 MYZAP FARSB ADAM8 FILIP1L WWTR1 ADGRL1 PTPRU ZNF862 LGALS3BP ERGIC2 GADD45A PRDM5 DBI CTPS1 CYTH3 DDRGK1 GAS7 CLHC1 PTGS1 STK40 COPZ2 FBN1 MAN1A1 RAP2B PTHLH CCDC167 SELENOS SNRPG NFIA TTC8 HDGF FBLN1 ZFPM2 ZRANB3 SYBU MBNL2 SND1 INHBA ATP5F1B LPL CHN2 FDPS FEZ1 VKORC1 MGLL N4BP2L1 SLC40A1 ZNF536 TGFB2 ACSL3 NFIB JADE2 SNAPIN EPHA3 MYO1D ENG RER1 OLA1 MAST4 BAMBI ST3GAL6 WDFY1 LRFN5 CDKN1C MMUT YTHDC1 PRRX1 CARHSP1 TFAP2C ADAM10 AQP1 UPP1 PDGFD S100A2 DIRAS2 SESN3 ABCC1 RMND5B ZMAT3 BAHD1 HES1 FERMT1 MAF1 ADCYAP1 ZNF24 SORCS1 CRACD ACSL4 CST3 PDE10A UHRF1 TCAF1 NCOR2 TDG CLCF1 TACC2 CPNE8 CTDSP2 EFNA5 SLC16A3 ST6GALNAC6 PLPP3 CIT MKI67 EFNB2 DSE GCFC2 NUF2 SRGAP1 ISYNA1 MKX GLIS2 ZNF292 TMEM242 KXD1 KDM4A SERPINE1 GCNT4 RPGRIP1L TMEM11 MARCHF11 LIN54 GALM H2AC6 SLC16A2 SLC20A1 CASP4 RHOC PLCD1 FST SIRAL1 NPNT MAPKAP1 PPP4C HR DHCR24 MRPL53 RPL6 ARAF ADAMTS2 GXYLT2 PTPN11 SLC25A22 SEC24D ALX1 CYP26B1 APOD RBCK1 NRIP3 ITM2B BAALC FBXO32 RAD18 ASPM NOTCH2 CD248 BACH2 PARVA SLC26A7 MEIS2 COXFA4 NALF1 MEF2A TIPE3 EPHA5 VPS36 MYO1C TSPAN5 CRISPLD2 ABTB3 MGST2 NEK11 THYN1 PDGFC RING1 NAP1L5 SOCS5 GGCX KCTD8 CCL20 SDCBP SUCLG2 LTBP4 GLRX FRMD5 LANCL3 ADGRL2 RAP1GAP2 LDHA COL6A2 TFAP2B ABHD8 PLIN2 WWC1 STIM1 SLC7A5 LRRFIP1 DNPEP DENND2B HSF2BP CLIC5 EPHA2 GRP IFT122 FNDC3A FAM107B SCN3A PMEPA1 NT5E POLR2K DPY19L4 CCN5 SERPINI1 FABP4 KMT2A MID1IP1 ARL14EP FNDC3B CXADR ITGA6 CCDC3 FABP3 KHDRBS2 ARHGEF40 EREG HEXA DRD1 NOVA1 MCM3 DLX5 CST6 UCHL3 ALDOA CCDC85C LUZP1 SGK1 LFNG GJA1 FLNB ANKRD31 CYTH1 IDE PTPRD ATP13A1 DPP4 CRIM1 SCUBE3 PARM1 COX6B1 DKK2 ZNF608 PTPRJ COPS9 MARCHF3 TPM2 SOX6 CDK9 BTBD6 ADAMTS12 UTRN IL34 COL5A1 ADK PPP1R16B ADIRF PRDX1 BEND7 CLYBL TWIST1 NUSAP1 SEMA3E NQO1 SPRY4 GLTP ACO2 S100A8 PLPPR1 CDH18 IL11RA ALDH4A1 HEY2 ST8SIA4 DDX21 MEDAG PRDM12 TLE1 ADD1 BCL2 DGUOK MT2A LGR5 RETREG1 SBF2 CAPN2 LEPROT SIRAL2 NFIX ZFAND5 RABAC1 CLU FAM216B FAM20C MGMT PDZD11 KCNMB1 HMGCS1 MCL1 RGS6 POSTN EBP VSTM4 SV2C PLOD2 MAFG TRIM24 RNASE4 HTRA1 TTC28 CAVIN2 SPACA6 SUFU SUMF1 HYPK LRP12 RASGRP1 RASSF1 USP13 RAD51B SLC22A15 DHRS7 DDAH2 CYBA KATNAL1 TBL2 FBXL20 CMYA5 MAN1A2 CNN2 NR4A2 KIF21A FADS2 NSD3 VCL PDE7B UNC5B ELN MAGED1 CHD7 SEMA5A ITGA10 TTR MOB1B TSEN2 CRYBG1 TNFAIP6 PPP1R3C AGPAT4 RCN1 HERPUD1 TENT5B ID2 PVR BGN GAPVD1 AFF2 PLCB1 PGRMC2 EGFLAM PEX16 NXPH2 CD47 LRP2 RNF144B PPP2R2B RASGRF1 RNF135 SHOX2 PRKAA2 ANKRD44 PLOD1 DAXX PCDH9 BNC2 STXBP6 COMMD3 DACH1 KIF13A PIM3 COPG1 FGF5 MRPS7 ANAPC15 FAM174B PLXDC2 HMOX2 TLN2 CIBAR1 MMP16 NTNG1 HMGA1 ZDHHC14 CAP1 NEXN STRA6 ZNF385D HIPK4 AHNAK SH3BP4 KANK1 CDK17 PVALB BCAP31 ITGA2 FGF9 RHOBTB3 DNAJB4 SAT1 PTPRK RARB IPO4 IRAG1 ARPP19 ELL2 TPX2 ABLIM1 AJAP1 MCOLN1 CHMP4A ZCCHC17 VAV3 CAB39L VPS13B TNFRSF19 FOXK2 PELI2 DAB2 FSTL3 CCND3 KIT KLHL24 PTGIS CSRNP1 CDH10 ESYT3 MCCC1 NDRG1 CHIC2 HS6ST3 SIAE IL27RA NMT2 ITGB8 CHRDL1 BUB1B CCDC80 BCL7C LMO3 NR2F1 PCDHGA3 LCAT NDUFA3 EPHB3 GNAI1 FBLN2 KNOP1 LHFPL3 SYNE1 GPX1 ZBTB7C NFU1 ITPKC RDH11 TMEM203 CIRBP WDR91 PARK7 HSD17B12 JAG1 INPP4B PDE3B ST6GALNAC4 ARMH4 PCDH17 MRTFA NID1 ANTXR1 BNIP3L LURAP1L SH3BGRL2 ZDHHC4 LOX SFI1 IDI1 ALDH7A1 RPS6KA3 SLC7A6 MEIS3 AK4 UFSP2 ACTG2 OPTN MYH10 POLR2A FAM229B ROR1 TBC1D5 TNRC6B ZYX C1QL3 ZBTB38 GDNF CEMIP2 PALM3 LPIN1 NES TACR3 IL33R UBB XPO6 NSDHL TXNIP FAT3 NPTN ZMYM2 PHYKPL CDH2 ID1 PHLDB1 TRIM3 ARL4D JCAD COL13A1 ANKH DHRS9 CXXC5 SCHIP1 BHLHE40 GSN RUNX1T1 FSTL1 TANC1 HMGB1 NEDD4 ENC1 CIB1 LLGL1 PDE1A ABCC3 SURF1 SLC4A2 SEPTIN11 PACRG PIEZO1 ADAM12 TMEM183A GNG11 IGFBP3 EGLN1 LRRC8D ZNF652 GIGYF2 APBB2 SEC22B GRB10 MIX23 PRSS12 DDR1 MED21 STMN1 HECTD2 PDE5A CFAP251 ZFTRAF1 MSN SETD7 HTR2A FOXP1 LIMA1 SLC29A1 PFN2 LY6G6C TDRD7 OLR1 BMPR1B USP20 SLC25A30 AK1 SVIL FRMD6 SNTA1 DCTD HSPA1A CUBN DOCK4 PPIB TAMALIN SHC4 SPEG TCEA2 MAFF RCSD1 TXNRD1 PNPO ZNF395 TFPI2 PLEKHO2 LRPAP1 MBTPS1 NUDT22 MANF SVEP1 PLCE1 WDR45B RIPOR1 SLC9A9 ZMYM4 AP5Z1 PHF21B CCDC50 RASGEF1B SFRP1 TRMT10A ASS1 PTPRS PPM1E ITPR1 BCOR PALMD PNP POLR2L SCFD2 SPARC UQCR11 PDLIM5 ELOC VGLL3 BANP GALC HTR4 ASPN CENPF FBN2 EVA1C PLBD1 ANP32E ARL6IP5 SLC9D1 PFKL WDR33 GRSF1 ITGA1 ANO6 LARGE1 CA5B POFUT2 KCNB2 PGPEP1 MBD2 C1S IWS1 YIPF3 ROR2 MYC IVNS1ABP SHISA2 SCN9A NFE2L1 LPP CADM1 DLG3 GPAA1 FBLN5 RSPO2 CSF1 TXNL4A HK1 KNL1 PRAF2 SPDYA PTGER3 P3H2 TRIM9 SHLD2 EPC1 SCARA5 MEGF11 NT5C2 SERTAD2 PCSK5 ZNF408 TRIOBP EPB41L1 SEC61G ADAMTS15 CHST12 ENDOD1 TRIM37 ANKRD11 IGFBP4 CTNNA2 PPARGC1A PGP APRT SC5D EGFR CYP51A1 ARIH2 CCNT2 SFXN2 SKIL MSRB3 FRMD4A TMEM150C ATP1B1 TRIP6 KDM6B SLC6A2 VEGFA PGK1 ERRFI1 MIS18BP1 STEAP4 DDAH1 LMO7 PSPH H2AC20 ANO1 WDR44 FRMD3 GRIP1 SNCAIP LEF1 DENND5A PSMB7 NKAIN1 SQLE FAM89B RBM25 GLUL FAM217B NCALD FAM50A PRRG4 SLC2A1 N4BP2L2 NFATC1 TRERF1 C3 GPRC5C CCDC102B PHLDA1 GMDS PIGU CNPY3 KIF20B WDPCP CAMK1D RSRC2 MRPL20 ITGB6 CEP57L1 ACLY HMGXB4 MAPK4 COLEC12 ALCAM PKP4 GPD2 AMPD2 SDCBP2 SYTL2 PTN IER2 BAZ2A UBALD1 FLRT3 COL1A2 UBE2M ARID5A SHC3 FBH1 EMP1 TOMM22 FTO PTK2B HBP1 PRPF38B NXN MMD CCAR1 SIPA1L2 IGF2 ADGRL3 IRF2BP2 TMCC1 GABARAPL1 HS6ST1 TRPS1 MAP2 TRIM47 KRTCAP2 COL11A1 GNA14 MED4 PCOLCE ARHGAP29 MINAR1 LRRN4CL CREBZF MON1A ATRAID DIAPH3 EEA1 ADAMTS6 WDR97 TRAF5 CNN1 PLEKHF1 LYST CCL2 ATXN1 FBLIM1 TIMP3 P4HA3 DGKB KIF15 LPIN2 BLOC1S1 TRAM2 SLC6A15 BTBD3 SLIT2 HPS1 RORB PKLR SOCS2 STK32B TAX1BP3 WDR81 LMNB2 MCTP2 CCND1 ACTA2 SFXN1 CREB3L1 UQCR10 KCTD15 CDR2L ALDOC MAML2 GALK2 ETS2 KLF5 NTRK2 NGEF FADS1 GRM8 EGLN3 SUCLG1 BSDC1 IQGAP2 RCAN2 TTLL7 KALRN TLE4 PHC2 NIBAN1 CCDC120 ST3GAL5 MB21D2 SGPP2 ELOVL6 PAWR TMEM108 PPP3CC PAM LYPD1 MTOR GYS1 HEG1 MME TSC22D3 PLS1 VPS35L BCAT2 WFDC3 RASAL2 CHAC1 ETV5 TWF2 EHD2 TNFAIP8 CCN4 REST PRPF6 SYN3 HS3ST2 DDX5 ENPP2 FRMD8 EIF4G3 CSMD2 FERMT2 MLLT3 MMP17 ZSWIM8 SFPQ THBS2 LARP4B DECR2 METTL8 ERCC6L2 PDE1C EDIL3 PIK3C2B LSAMP SYN1 GFRA1 BARX2 COPG2 NME7 PIGT BLMH ASB3 PRRX2 DKKL1 HSF1 EIF2B2 PRDX2 PEBP4 MAP4K4 RESP18 GSTM3 COL3A1 BICC1 CDH26 KANSL2 TCF4 NDUFA7 THRB VANGL1 TMEM100 LGR4 PCYT1A ACAT2 GRIN2B ERC2 IGFBP5 BMPR2 BABAM2 ATP5MG CFAP299 PHAX SPTAN1 AVEN S1PR1 DST TECR ADAMTS1 PRR5L SCN1A TEAD2 MTX2 PRR16 GRIA4 STOM SWAP70 EPB41L3 ENPP1 SPRED2 MEOX2 ADM MRPS6 ENAH ESF1 ITPRIP NLGN1 CHL1 USF2 TNFRSF12A DPYSL2 FNBP1 RPS6KA2 SDHAF3 LMOD1 PAK1 SMAD6 CNTNAP4 YWHAG HYAL2 ALDH3A2 TXNDC5 GLIS1 ATP13A3 CASP8 SLMAP NDUFB2 FAT1 C1QTNF7 EPHB2 SHPK LRRC8A NDUFA10 CIB2 SMIM3 INPP4A RERG TBC1D8 GALNT18 TCF7L2 TACC1 MED6 ERLIN2 FAM114A1 FXYD6 FIBIN GPC5 S100A3 MOSPD2 GRK5 RFX7 CCN3 XDH UPF2 CAPG RPL11 ATP7A DCTN5 CAV1 CACNB4 BCL2L11 PROCR BOD1L1 PHACTR4 FGF2 SMTN NPAS3 CDH13 YBX3 LUZP2 NIBAN2 PRKG1 RNF13 FKBP1B TFPI TMEM232 ATG7 HGF ERBB4 IMMP2L LIN52 XRCC6 ADGRG6 LRRN3 PRP4K ARMH3 COL27A1 ABHD16A PCK2 VIT ACSS2 UBE2C ASXL1 GABRB1 CDCA2 DDT MPZL3 CEP55 SYT4 DCLK1 COL8A1 COX7B OSTN SNX12 AIG1 OSGIN1 TMEM14C COMMD10 TMEM132B ABHD3 DDIT3 SMURF2 S100A4 CCDC66 AFAP1L1 ZNF385B COX20 ERGIC1 SERBP1 SCARB2 ZNF512 CCPG1 PKNOX2 LUC7L3 SMG9 AFAP1 GIPC1 BMP4 SEMA3A ZNF329 PAXX LTB4R CKAP2 PDE3A ANTXR2 HIP1 CLIC1 ITPR2 RAVER2 CDC42EP3 TGFB1I1 PCNX2 ACKR3 RHOBTB1 PTGS2 SNX9 SASH1 KIRREL1 F2R TBCB IGFBP7 MYH9 RTN4 PLXNA2 RPS15 CA4 KDM3A S100B PRPF40A SULT2B1 HSPB6 ZFP36L2 RDX PSAP RELN ATF4 TUSC3 ADCY2 STC1 EFR3A SMG6 MRGPRF KIF5C KIAA1549 GRAMD2B STAC NUMA1 DCAF5 HYAL1 OSR2 PLA2G4A PRSS23 PAX6 ALDH18A1 MTSS1 FANCD2 VMP1 HAPLN1 SPP1 RBBP6 FMNL3 RET GLDC VAT1L HSD17B11 BMPER CLDN1 ITSN1 POLD4 PPM1H RCAN1 TMEM178A MVD ATP5PB AURKAIP1 SLIT3 RB1CC1 MCOLN3 INSIG1 CALCOCO1 NRP2 SNAP91 ZBTB5 KCNT2 CFAP54 CCN1 SCRN2 EPB41L2 PALM ANK3 GLIPR1 FHOD1 ART4 RABEP2 KIF26B TRAFD1 LDLR EYA1 PAX7 STXBP5 PCCA XPNPEP2 HCN1 SLC71A1 NSG2 PLCB4 TNC THBS4 FITM2 COL5A2 CYP3A4 THSD1 DAP HIVEP1 CDC25B EIF1 ALDH1A2 OXR1 LRRTM3 EOMES RBPJ SIRPA MYO6 ATAD3A ACOT7 HS1BP3 ANLN IFI27L2 ACSL5 CBS CLINT1 MICAL2 ROMO1 KIF4A SAMM50 TIPARP NECTIN3 ITGB1 DHX16 RLF GRIK1 HAS2 SCCPDH NOL6 CCNI MYL9 NR2F2 COX7A2 BTG1 NDUFS8 EXTL3 ARSJ TRIM2 TRIB1 SHROOM4 FAM110A CHKB PDK4 IGFBP2 NIM1K CNOT9 SLC2A3 ATP1A1 RAB15 MEF2C ZCCHC8 ESRRG RGS20 YLPM1 UNC13C CXCL14 TSC1 SLC39A11 MPHOSPH8 COX6A1 MYCBP2 CRELD2 CD2BP2 NR4A3 SERPINE2 IL1RAP LTBP3 NUAK1 ITPRID2 KIF16B HMGCR SLC38A2 TMEM190 ENO3 DOK6 DOK5 RNASEH2A MYLK CNKSR3 NPDC1 CALCRL REL PKIB MARCKS ALKBH3 GOPC BRD4 INPP1 RBKS HS6ST2 PRKCA PABPN1 KIAA1217 CGNL1 ACAN GRAMD1A PTMS ATP9B WEE1 BSCL2

Column: pone.0259109.s007.xlsx-FDR_0_05-Name
Caption: with an FDR-adjusted p-value less than 0.05 in AN3661-treated BT host cells (Fig 7A, **S5 File**)  Gene expression in control and AN3661-treated BT cells.RNA was isolated from control and AN3661-treated BT cells and PATSeq libraries constructed and sequenced. PATSeq reads were used to assess host gene expression.(XLSX)  Click here for additional data file
Genes (75): ATP5F1D SEC61A1 IRF2BPL CSNK1G2 GPC1 VAC14 CDPF1 EPDR1 RASIP1 RAB3IL1 DPYSL4 ACOT9 SERPINB6 POLR2K TSPO TM7SF2 BCAP31 ABCF1 CENPA NKRF USP13 SLIT2 SUMO3 SIPA1 PDGFRB ERGIC2 DNLZ EDF1 MYC RNF220 NDUFS8 IGFBP6 PHLDA1 FSTL3 NUDT12 RPS9 KHDRBS1 TUBB4B CTSD RNH1 NIM1K LMNA DRAP1 CERS2 ABHD16A ELP6 MFAP2 FLNA PARM1 MFAP5 LDB1 HSD17B12 UQCR10 TCEAL8 BOK CD151 PLBD2 SRSF1 NUDCD3 PTDSS2 EHD1 TNC DXO PCYOX1 MIER2 ITGA10 KCTD10 SEC61G PLEC WDR19 CCL2 CD9 DCTPP1 MRPL34 LSM7
